Paper: PMC9882185 (part 3 of 3)
Gene lists read by software from the paper's tables and supplementary files (Rummagene). Names were converted to human gene symbols, whatever the organism studied; row order is not kept.

Column: media-4.xlsx-Neuron_KD-gene_name
Genes (2433): CCND1, KHDRBS3, TUBB4A, EPB41L5, TENM3, LAMB1, FOXN3, MAP3K15, PPP1R16A, KCND1, PDGFB, SLC17A6, MAB21L2, BRICD5, ZDHHC17, HDAC2, VSTM2L, PSMD5, LMAN1, MPDU1, TMEM18, NFX1, USP11, PRRC2C, ZCCHC18, GPAA1, ITGA10, MRPL28, HAS3, STAMBP, C8orf34, H3C6, BEX5, TNXB, TMTC1, ESYT2, NIPSNAP1, ADCY2, UNC13D, R3HCC1L, SLC25A6, UGT8, PAQR6, BEND4, CDIP1, ELAVL2, RNF44, SLC7A4, AK3, KCND3, TRRAP, UBE3B, SMIM32, NOP53, CHGA, KATNAL2, PPFIBP2, CDV3, MAP3K13, KIF21A, PCDHA3, PALM2AKAP2, TTLL12, ACSL4, LPCAT4, SIAH3, FZD1, CCDC85C, MT-ND5, LPP, RGS16, CYP2U1, SCD5, ARMCX5-GPRASP2, CISD2, SNAP25, DACT1, ATP2B2, HSP90AA1, NOVA2, TMPO, PDE4DIP, RPS9, ZC3HAV1L, MFHAS1, KALRN, RNF182, SPATA20, NGFR, SGCZ, THSD7B, CDH9, ASIC3, PIP4P1, ATP1A3, PCLO, SLC5A7, UTRN, HARS2, SYBU, NACA, RPS25, FGF13, HNRNPUL2, MUC1, MAN2B2, PTBP2, ATG2A, ZFAND3, DLK1, GRM5, NSD1, MTSS1, MCM3AP, ITM2C, MCF2L, SCN3A, SF3B1, FLNA, ERP29, NNT, PCDHA12, GRIN2B, CYGB, DTNA, TNNI1, SPR, GPRC6A, CALY, PIK3R3, BCL7C, NCOA6, PCDHB2, PGP, TLX1, NONO, SCAPER, SEMA6D, SYNM, TMEM237, MYO5A, VRK2, ZMAT2, CMTM4, KLHL29, NENF, PHC3, KY, USP6NL, PCDH1, MRPS34, SETD6, SLC5A3, ATP1A1, SPSB3, ARPP19, NREP, CYTH3, KCNQ5, LSAMP, TRIM3, PCDH19, NEO1, ADAMTSL2, UBALD2, LRFN4, PGM1, ANGPT1, FSTL1, CST3, TP53BP2, SEMA3B, FUS, IDH3A, XRN2, GAREM2, SOX12, RNASEL, ZFP90, NXPH4, DNASE1L1, PARP3, LIPA, KLK10, PLA2G4C, ACLY, SHROOM2, LATS2, S100A13, RAB11FIP3, FAM181B, SERINC1, LAMA5, SQLE, MED24, SYNPO, NLGN4X, NPAS3, MAPRE1, IGDCC4, DPYSL3, MELTF, DUSP26, TAC1, SNCG, TSPAN5, RPS21, GPLD1, ARHGEF9, SDC2, AGAP3, STMN2, NHP2, RPRD1A, AKAP6, MUC12, SHQ1, CEACAM19, ZNF425, PIAS4, DLGAP1, REEP1, PDE1B, RNF168, DIDO1, MBLAC2, TENM1, PCDHB15, TDG, SPARCL1, MAZ, MDGA1, ABCA1, GPRIN1, GAREM1, RASGRF1, GRM7, RRAGD, SMIM19, RPS23, INPPL1, KRABD5, MT-ND4L, REC8, HEMK1, GRIN3A, TANC2, HUNK, NEFL, ROGDI, IAH1, SLC8A2, KIF13A, GTPBP10, TMEM179, RPS16, MAEA, MGAT4C, PCK2, MT-ND1, C12orf75, RETREG3, WBP1L, IRAK1, PRPF6, CTSZ, PSD3, TRIM47, C14orf93, TACR3, PRPH, RPS20, GRIN1, FBRSL1, GLDC, AKAP9, RIMS1, CBX2, ATP10D, PPM1H, STYXL1, RAD9A, LY6G5C, PPP1R10, ZNF496, ADGRB1, SHFL, FAM117B, NRXN3, MSN, P4HTM, VAT1L, PRRC2B, TENM2, SNCA, CTNNBIP1, IL11RA, WDR47, SLC35E2B, NR4A1, SOX4, DAP, CCDC88A, MRPS6, DPYSL2, SPTBN1, GNB4, EPHA6, DENND6B, PCBP2, CHST2, MYORG, SCN2B, SRSF10, SYT11, ATM, CHRNA2, TP53BP1, ARFGEF3, CHML, RAB21, POLR2L, CIRBP, EIF4G2, TAP2, STXBP1, TSC22D1, NUDT3, GOLGB1, KCNH6, R3HDM2, ZNF362, RUNDC3B, NYAP1, CRABP2, NAPEPLD, KDM5B, RINL, SERPINB6, AP2M1, MTOR, FGD3, OLFML2A, RFX3, CNGA3, SND1, PPP1R3F, GOLGA4, MDGA2, ARHGAP17, PNMA3, ZNF584, SLC5A12, CELF1, DCTN5, NFU1, ASIC2, ARL4C, CTSB, MAPK12, EBF2, POU2F2, CCDC50, KIAA1671, SMC2, PRKACB, ABL2, DIS3L, SLC24A3, WLS, FOXC1, PNPLA3, ADD2, MND1, KLHL1, C11orf96, PRDM11, SAMD4A, KCNK9, ZNF623, EML4, MDN1, CNR1, GNGT1, S1PR3, BTG1, MCHR1, CDH3, GPR107, SLIT1, ZNF331, SLC1A5, TSPAN9, GDAP1, SSH2, VWA5A, CLTB, FUNDC2, ARHGAP25, DST, BAZ2B, TMEM255A, VSNL1, GRB10, CCNL2, C1orf216, RAB34, NF1, PSPC1, DENND1C, NSDHL, TNPO1, RBM20, SORBS1, IGSF9B, TMC8, DKK2, LHFPL3, MMP17, VIM, EHD1, SPOCK2, SLC29A1, LMBRD2, CAPN15, ISL1, KCNIP2, LASP1NB, LRRC55, TLE1, PITPNM1, SLC24A2, KLHL17, GPR151, SRRM2, CSRP1, RNF170, LSS, PCDH15, LRFN5, COL25A1, CD8A, GRK6, PTPRU, OXCT1, ATL2, TOX2, SHANK1, HECTD4, SERPINB1, DUSP16, ARMC6, DENND5B, SH3BP4, COL11A2, EPB41, KLHL23, LGI1, KIT, BRSK2, TAX1BP1, RSRC2, TFAP2A, CAND2, CYB5R3, HOXB3, DCTN1, HPX, PRKAA2, BRD1, SHISA5, RNF212, FABP7, ZMYND11, LRATD1, TAB1, SNAP91, GPR88, EIF4EBP2, RAC3, IRX3, RAB33A, GTF3A, FAM241B, CNOT1, FRY, LHX4, RNF175, ANK3, RACK1, EBF1, TCEAL5, CEBPG, SLC17A7, ETV1, AIF1L, ATF3, RPS6KA2, LRP1B, ABTB1, TAGLN, TRIM2, NOXA1, RTKN, RPL23, METTL26, UCP2, SKOR2, PLXNA4, MPZ, WAS, CNST, GSTZ1, TP53I11, JUNB, PCDH10, PTPRG, KCNH7, OLIG1, DAGLA, SPRED2, C12orf57, HSPA12A, CYCS, LYPLA2, TNKS2, NXPH1, COL11A1, DSCAM, GALNT15, PCDH9, SYT3, TRPC5, UNC79, HELZ, LCOR, MGAT4A, AZIN1, CDK16, XRCC5, ADISSP, NTN1, TAGLN3, SLC1A6, CCL25, TRIM36, PGAM2, RGS10, RIT1, PIAS2, TNPO2, SERPINI1, PERP, ANKRD33, TRIM52, PTPN5, FADS2, LONRF2, ASAP3, CASKIN1, LDHA, KLHL42, CRHBP, NHERF1, HAPLN2, SUPT5H, MTCL2, IDNK, UBE2D2, CDHR1, DUSP22, MMP1, ZNF250, SEC61A1, MACROD2, SHISA7, CCDC125, PLPPR1, LMTK2, SF3B6, ARHGAP22, TJP3, RSF1, KMT2D, BLTP1, DMTF1, KIFC2, SYNJ1, GPR75, SMARCA4, SLC39A7, HMGCR, ZNF568, RPL10, GPR26, NCOR1, RYR1, RERE, PTGFRN, TUBA1B, RBMX, ZNF776, SSBP3, GPR85, LINGO2, LIMCH1, IFT22, DCAF7, PIGZ, ACRV1, TLCD3B, ZNF134, PCDHGA7, PROX2, EVL, RPS27, RRBP1, SULT1C4, ITGA2B, COL6A1, DYNC1I1, CTNNA2, PGRMC1, USP9X, HLCS, CTBP2, PPP1R35, TRHDE, MVK, SALL3, DDHD1, MYC, RSPH14, NPY1R, VPS41, TOB2, LANCL3, GRINA, CRHR2, SHC1, SLC2A13, PRXL2A, COL7A1, DPYSL4, ANGPT4, MAP1B, HES6, COL1A1, NRBP2, ZDHHC2, PHYKPL, GNAI3, ENKD1, PSKH1, ATP2B3, HYI, OLFM1, TENM4, NEGR1, MGAT5B, KMT2E, CCNI, ZNF793, GPR176, B3GAT1, RELN, SEPTIN9, HTT, ACD, RNF220, CELF2, PRR14L, LHPP, TMEM178B, ZC2HC1A, ARMCX5, ELMOD2, NR4A3, ATAD1, RALGDS, MPZL3, CYP27C1, HSP90B1, H2AC6, PEPD, OGG1, LSM4, FAM50A, COQ10A, ATP8A2, CXXC4, SLC26A1, PGD, GAL3ST4, DENND1A, DENND5A, PBX1, TTLL3, SEMA3C, SYNGR3, PKP4, LRPAP1, KCNIP4, KIRREL3, NAV1, SPHKAP, KCNJ6, COX8A, BCL11A, CPEB2, EEF2, BSN, EPHA5, FDFT1, GCAT, ZNF547, KHK, SEPTIN6, HDGF, LRRC61, TMEM254, SIPA1, FHIP1B, SUN2, MEGF8, LUZP2, NXN, HNRNPH3, EIF3C, ZNF775, BNIP3L, PCDH17, PRRT2, DICER1, SNTB2, SYT6, SLC20A2, SORCS3, PEG10, UBC, PAXIP1, ATP11A, TLE3, GNG7, RWDD1, FOSB, TMTC2, SDSL, KCNJ9, RTN2, FBN1, ADGRG1, TTYH1, NCK2, CHCHD10, PDZD2, LRRC24, RPP25, IMMP2L, CD151, BTN3A1, ITGAV, BCAN, ZNF627, RAB27B, IRX5, TBCA, RPS6, AP1G2, NWD2, D2HGDH, NHERF2, GABRB2, PELI1, NOTUM, SPMIP5, KCNK12, COCH, AP5B1, H2BC6, PAX6, MARK4, BOK, PVALEF, CCDC47, HERC1, PRRT1, JAG2, GYS1, SKA2, RARS2, FCHO1, CDK12, VOPP1, ERFL, CASD1, ADCY1, CSDE1, GLRA2, SV2C, ADGRB3, C19orf81, LGI2, MCRS1, MAPK11, MYH10, CNGB1, UFSP1, HTRA1, ACE, ANKRD18B, LRRC37A3, PSMD4, KCNA4, ARAP3, MACF1, BCL2L11, TCF7L2, CACNA1A, AFF2, PTPRE, TRIB2, PGK1, FBXW11, LHX5, ZEB1, STS, PDIA2, A4GALT, ALCAM, C1QL1, GTF2IRD1, TM9SF4, ALK, GPRIN2, WDR72, PARM1, LDLRAD3, LRRC14, TTLL5, RAB18, SOS1, PPP1R18, RPS6KA6, COXFA4, TMSB10, SPG11, RASAL2, ANAPC15, AFF3, TUBA1A, PITPNM3, POU4F2, SPIN1, CDH24, LYSMD2, RGS2, FAM13B, NUP93, ALPK3, RXYLT1, FOXD4, UNC80, EPB41L4A, VILL, FITM2, APC, CPXM1, MPST, ISLR2, AMOTL1, SLC4A10, NTS, PCMTD2, GRIN2A, KCNN1, PDXK, CA10, RBM4B, NLGN1, PLCXD3, GFPT1, NRG3, ATXN7L3, PLEKHB1, PCYT2, SLC38A2, THBS2, TIMP2, SLC25A11, ZNF232, DDAH2, LANCL1, BARHL2, NSF, EHBP1L1, GNG3, USP24, SLC6A1, RPL4, SOD2, OSGIN2, NEDD4L, PLS3, SESN3, COTL1, SEMA4D, MFN2, YWHAB, MT-CO2, SH3BP5, DCLK1, CATSPERG, CASZ1, RASGRF2, MORC2, STAC, SULF2, EEF1A2, BORCS6, CYP46A1, CHGB, ZNF138, ERAP1, TNKS, CHM, MAP1LC3B, ERC2, CDH6, CCSER2, KLLN, CLEC11A, ENDOV, KCNA2, CUL7, CYP2E1, H1-0, C15orf61, PLCE1, TXNL1, TMEM198, MLLT11, PDP1, NEURL4, CSNK1G2, LGALS3, EEF1AKMT1, IKBKE, BCLAF1, EPHB1, TBKBP1, LONP2, PAPPA2, FBXL4, PCDHB6, STRN4, ACTG1, ACSS2, SERF2, ZBTB37, SCARF2, SUPT16H, ATP13A2, KCTD8, SLC38A1, MEI4, MATK, AEBP1, UEVLD, HTR5A, CNTN3, NALCN, ANKRD46, SETBP1, OSBPL9, ZNRD2, CACNB2, METTL9, UBE2D3, SLC33A2, LPIN3, ATAD2B, LTBP3, MARCHF10, GDI2, EPHB6, DPYSL5, ZNF439, PCDHA13, PTPRR, NNAT, MED12, STT3B, TTL, SYT1, RIF1, MFAP1, TRMT1L, CEND1, PSD2, GALR1, GAPDH, PHF21B, NEK8, LRRC17, RBM39, SLC25A13, ENO3, DOK5, PLPP1, SANBR, ATP12A, LPIN1, CSPP1, TTLL1, GLS, PCBP3, NDUFB9, PISD, SPTAN1, PTCHD1, PFKP, FRMD3, EVA1C, G3BP1, NAB2, CHRNB4, AGO2, PRRG3, BRINP3, NAPB, MLLT1, SOBP, CHRNA5, CBFA2T3, TUSC1, SCUBE1, GABRB1, MINDY2, BCS1L, SUB1, KASH5, SPTSSA, EXT1, HNRNPH1, TMOD1, CPE, TAOK1, SMIM14, SULF1, NT5C2, DRAXIN, PLXND1, RPL7A, HMGB3, PHYHIP, GNS, PSAP, DMXL2, ACTN4, CBL, STARD4, FAM241A, MT-ND4, MDH1, COG6, SDK2, GNAI1, UBE2QL1, HIPK2, ACOT13, SENP5, IQCN, LIN7A, LRRN1, AKT3, TRIP12, SLIT2, RRN3, POLR2A, YARS1, NRGN, PLEKHH2, POFUT4, LYSMD1, VANGL2, USP3, RANBP2, COL9A2, ABCA7, TSTD1, CTIF, HECTD1, RAI14, ARHGEF1, RCOR2, FUCA2, PIAS1, GPD2, TBL1XR1, PDE2A, FBL, HS3ST1, WDFY3, EBP, SLC6A11, CXXC5, PNMA2, COQ8A, KIAA1549, IGLON5, PNMA8B, DCTN2, BBLN, PHKA1, DCHS2, CELF3, EPB41L3, TLE2, DUT, WDR11, SMC3, HNRNPR, RNF130, FOS, RABGAP1L, TXNIP, LDB2, NETO1, UBXN1, GBX2, RNF146, RAB3GAP1, RTN4RL1, SAMD11, OTUB2, NRXN2, SS18L1, HMGCLL1, ISYNA1, UNC5C, UNC5D, SSBP2, DDX41, FTO, MAP3K21, SAMD8, FAM228B, MAMDC4, SYMPK, ELOVL6, SEC16A, KLF10, PTN, HBQ1, ATF4, TMEM97, SASS6, B3GALT5, ENO1, GFRA2, NFIL3, SAMD3, MARVELD1, MMD, MCM7, PPP2R2C, KDM2A, PCBP4, CD248, ENDOD1, KCNC3, DCHS1, CTTNBP2, CDYL2, PTPRH, SEZ6L2, FGF12, SCG2, ANKRD13B, DNAJC22, CLCN5, LINC02798, DRD2, VPS13C, TUBGCP6, GJD3, B3GALT2, HTR7, BLCAP, NLRC3, KLHL14, EXOC2, ZNF84, TRAK1, OPRM1, CPT1A, KIF1A, DGCR2, TRPM3, RUSC1, DVL2, IGSF1, PRKCA, SLC37A1, DNM3, ACO2, CLIC1, VTI1B, WNT8A, SUPT20H, MN1, SKIL, ACSL6, SLC13A3, ACTL6B, FAM8A1, SLC12A1, NES, POU4F1, CRIP2, GHDC, DAB2IP, OAZ2, RYR2, CDHR3, DHRS4L2, FASN, ATAD5, DSEL, MT-ATP6, MARCKS, HMGCS1, IGSF9, ARRB2, AGBL4, PCDH8, FAM163B, PKIB, SNORC, PAIP2B, MRPS33, DUSP10, ESRRG, DTX1, FAM89B, PLCB1, TRIM69, OR2L2, GSK3B, HHAT, PTPRT, RPL18, CYRIA, ANKZF1, RASSF8, CLDN15, PLEKHN1, GALNT3, GHITM, TMEM223, PHPT1, GSG1L, NUDT16, STAT6, PHC2, ZCCHC14, CAPRIN1, RSL1D1, MXD4, IGSF22, MT-ATP8, SNX19, ROBO1, ZNF471, LRP10, LMX1B, PLCL1, JARID2, GPR150, MYOM1, CPLX2, LEMD1, SLC16A7, PLEKHG4B, ANO3, TOMM20, LNP1, C22orf42, CDH8, TRPV2, RPL13, TM7SF2, CELSR3, MAGEF1, DOCK1, EEF1A1, UBTD2, UBXN2B, CLU, CDC42BPA, DNER, RTL10, PALD1, MMP16, VEGFA, GABRB3, TAFA5, FAM110B, PTGES2, DGAT2, ATP5F1C, DOC2B, TBX3, HEYL, LHFPL6, ARHGAP27, SEMA5A, NKAIN1, DNAJB14, SEMA3A, MAP2, TRIM67, PI4KA, LTN1, ZDHHC15, MRPS21, CACNA1G, EIF3L, CUTA, KCNH2, SLC38A5, CPLANE1, NTRK3, GABRA2, ARL3, NTM, ARC, TANGO6, LRIF1, R3HDM4, CRYBB1, GLMP, ZSCAN30, ATF6B, VPS53, GRN, HDGFL3, KCNK10, CDK5R2, SH3GL2, ZFP14, CALD1, RGMB, TRAK2, CEP85, DNAJB6, DCAF8, CITED2, MARCKSL1, FAT1, CCDC106, SHF, SLC43A2, RPRM, ITSN1, MIIP, SMAP1, ALDH2, MGLL, EXOC4, PRKCH, FKBP15, IGIP, ABCG1, SF3A2, GUCY1A2, UBR4, PDZRN4, PTMS, PARG, ADGRL3, NISCH, PNCK, CADM2, IFT57, GNB2, HSP90AB1, GSE1, EIF5A2, DGKE, SLC66A2, CNTNAP2, PPARGC1A, MED8, RRP12, NHSL2, ADCYAP1, DDX24, HNRNPDL, ZRANB1, VWC2, FNDC10, EBF4, EPHA3, EDNRB, CHD8, AFAP1, TOP3B, BLTP3B, CDH2, NADK, SIAH1, CUEDC1, TAF9, CENPE, DRGX, DYNC2H1, EXTL1, HDLBP, CLTC, UVRAG, PRKACA, KCTD13, SHISAL2A, C5AR1, OSBPL10, HUWE1, PLA2G12A, RHOF, MRI1, LGALS3BP, RPH3A, GFY, CEP41, USP9Y, JADE3, TTC13, PQBP1, KIAA1614, FCGRT, APH1B, UFM1, CRAT, ABCA3, SPRN, BMP2, PLEKHG3, SEMA3E, GABBR1, RNF187, ST8SIA3, CELF4, PRKDC, SPRED3, RAB1B, PFN4, DDR1, SCD, SHANK2, ATRN, LDAH, TMEM175, ATP1B1, GNG13, DDAH1, FAM110D, TMEFF2, ATAT1, HIRIP3, NRDC, UGCG, NHLH2, PLCXD2, DHCR7, PIEZO1, ROR2, SRSF3, TMEM229B, AIG1, CELSR2, ADCY3, PCDHB14, KCTD12, LIN28A, GDPD1, LRRTM4, RPL29, C6orf47, WNK1, B4GALNT1, YLPM1, UBE2L6, C12orf56, TNRC6A, SMIM10L2A, MYL6, VPS13B, IFRD1, UBE2E2, TSPAN18, JUN, WASF3, DOK6, ASTN1, UAP1L1, PTPRN2, RAB5B, SOX1, CFDP1, RALGPS1, KPNA5, SSU72, FNDC3A, RHOBTB1, CES4A, NELL1, UNC13C, GPR22, OGA, ZFTA, HCK, RAPGEF5, TFR2, PTPN3, SPA17, ONECUT2, FERMT2, TPR, STX17, XK, RGS11, SPOCK1, EVX2, TMEM260, SLC1A3, TNNT1, SEMA4A, SHC3, TTLL7, BHLHE40, NRSN1, DNALI1, GDPD5, RAMP2, ZNF664, RBM12, MAP1A, ANKRD12, C1orf50, PDE1C, SOX11, PRKCB, AP2A2, MAGEA4, CPNE7, FAT3, WDR82, LRRC4B, TJAP1, SPRY2, ING4, NUCKS1, H2BC21, GALNT1, CAMK1, GALNT13, TUBB2B, QKI, FRMD4A, DAPK1, ADAMTSL4, TIPE1, CNIH2, ALDH7A1, ALDH5A1, RGMA, DDX5, PDS5B, XPR1, BBX, POMGNT1, SLC8A1, ALDOC, NT5DC2, FGF14, DNAJB1, PAG1, NEFM, PTAR1, CHRNA4, VPS13A, TCF25, SV2A, ACAT2, TRAF4, GTF2E1, PKIA, PCDHB12, PALM, TTBK2, A2M, CACHD1, BDNF, DYNC1I2, CAMKK2, RAF1, PLCB3, SCN3B, PFKFB3, NFE2L1, PTH2, POLR1A, ACACA, THRA, OAT, UBE2E3, TDRKH, KAT6B, CPEB4, KLHL7, PAFAH1B3, CBX1, ZNHIT3, ADGRL2, PUF60, ZNRF1, MAP4K2, CYP4V2, MSANTD4, FAIM2, MT-ND3, UPP2, PCDHA5, GPR37, STC1, SMAD9, HLA-A, CPNE4, SH3GL3, B3GNT5, EFEMP2, GRIK3, GPC6, HCN2, SLC7A14, CPNE2, NIPAL2, NPM2, NELL2, POU6F2, DPP10, ADRB2, KLF7, MCF2, GPR162, NDST3, NCDN, LTBP2, ANKRD52, PTPRM, GSTP1, PPP1R17, GALK1, FAXC, TCEAL2, C8orf82, POMT1, SFXN3, PLPP2, SLC25A41, RHOC, FDPS, KCNJ5, PSME3IP1, COLGALT2, KMT2A, FBXO38, ZYG11B, MECP2, RIN2, ANXA2, ARHGEF12, SYNGAP1, RGS12, SC5D, AZU1, PRKCD, EIF4G3, NRG2, NANOS1, PITX2, OTOF, INSIG1, NCOA1, HAPSTR1, WDR1, RPL24, EPS8, PEX26, WNT3, ATP9A, SIRT1, CAMKV, FARP1, BLACAT1, AARS1, CRIM1, TBC1D5, CD163L1, ARID3C, NAA38, CSMD3, ELAPOR2, RSPO3, EFNB3, GMPR2, CADM1, KIAA1328, SET, COX7B, CCKBR, GMIP, TPBGL, ZNG1F, POU3F1, MAP4K5, PSMD13, MTA2, SYT2, ABTB3, ARID3B, MIA3, GRM3, SLC45A1, PDLIM4, LAYN, ATP2B1, IFI27L2, MESD, CPAMD8, ERI3, HSPB1, ERG28, NOVA1, HSBP1, CACNG8, LSMEM2, SULT4A1, CRTAP, DPP7, MAP6, TP53I3, DZIP3, RAD21, PCDHB5, ZKSCAN3, PSMA7, ENC1, TSPAN14, PRSS12, SH3PXD2B, ABCA5, SRR, SGPP2, MAST2, STAU1, MARCHF11, FBXO41, VPS51, GIT1, ADRA1B, GBA1, OBSCN, CACNB3, NATD1, APC2, MMRN2, MICAL1, HDAC9, TMEM117, NAB1, TVP23A, FOXD4L1, PBX3, PLEKHA7, PLCB4, ADARB2, SGPP1, RAB30, MACROH2A2, SCAMP5, EP300, KDM4B, KIF26A, RADX, CCDC127, COL13A1, BEX3, RAB3B, TRIM58, HYOU1, RABL6, PAK6, RCBTB2, CYP1B1, TNR, SPAG5, CHRM2, FNBP1L, TAB2, IMP3, ZNF790, RABL3, HNRNPA0, COBL, BRD3OS, RGS4, LTB4R, ABHD11, UBE2J1, SYNPR, GREB1L, ZNF300, KCNJ12, TRIM28, SELENOI, ASRGL1, CNTNAP5, KHDRBS1, VEZT, SQSTM1, GALNT17, GABRD, PCDHGB4, MPRIP, MCAM, CHMP2A, XKR4, CLIC4, PAQR3, TLN2, GRIA2, ID1, POU4F3, APBA2, PRMT1, EFNA5, IGFBPL1, VAT1, BAG6, GPC2, SUMO2, ARHGAP4, SHD, MYH9, KCNJ3, TYW5, GNG4, ADAM8, PCDHGB1, ADCYAP1R1, MEST, PDGFA, BCOR, ARSD, LGI3, SV2B, LNPEP, LGR4, EP400, GRK5, MT-ND2, TRIO, FAM162B, ZNF48, LDLRAD4, EDIL3, KLF6, PHYH, LPCAT2, COX4I1, PID1, STUB1, CHD2, LZTS3, BZW2, CD36, CDS2, SETD7, GRID2, MRPL3, CIT, NHSL1, TP53INP2, AKAP12, ZNF580, LNPK, MYL5, PTP4A3, ETFA, RBFOX2, FAM76B, P2RX3, LIFR, DLGAP4, QTRT1, PLEKHO1, DNAH2, ITGA3, STMN4, ZDHHC21, SOCS2, AKNA, COPS7A, CHRNA6, LAPTM4A, ZNF516, ZNF385D, SLIT3, RTP1, B3GNT7, ARFGEF2, RMI1, TMCC2, DNAJC10, RPL5, SACS, CNN3, FTSJ3, NCAN, NOMO1, TSPAN12, VAV2, PCDHGC4, BRINP1, DGKB, CLVS2, ABCA9, CLDN6, KCNS3, ATP2C2, MARCHF1, RPL37, SYP, DNAJA1, UBE2I, SLC35G2, CYB5R2, CUX2, ABI2, PPOX, MAGEL2, CISD1, TCIRG1, MORF4L2, ITFG1, TACC1, HPCAL1, SIAE, TYRO3, DMXL1, FBXL19, TMEM38A, GPRC5B, EPHA8, FABP6, TMX3, ARHGEF2, ZNF391, PRR29, TMEM47, ZNF618, GLYR1, UBE2A, ARMC12, IDH1, DOCK9, KLHDC1, NHS, NKAIN3, RTL5, NUBPL, GLCCI1, SMG1, CHTOP, CNTN1, TMEM35A, HS3ST4, FAM120AOS, DBNL, LRP8, PRKD2, PCDHGB7, TUBB4B, PHKB, B3GAT2, COMMD7, SYT7, EMC1, EIF2B3, PHACTR2, RALGAPB, LAP3, BIRC6, SNX7, C17orf113, MT-CYB, SNN, DCC, TXLNA, ARPP21, H3-3A, SMC1A, ARID1B, UBL3, TSPAN17, HDAC4, SETD3, MYOZ1, ID4, LHX9, SLC25A34, HSPA8, PCDH11Y, CBFB, ENSA, ATPAF2, BACE1, RPS2, PRKD1, IST1, PLCL2, ACTR1A, DNASE1, PIGK, PANK2, SLC25A1, FAM149A, USF3, TPM2, SLC16A14, UPP1, PCDHAC2, TIAL1, COPA, PRPF8, CCAR2, TBC1D10C, CCDC88C, TGFBR1, TMOD2, PCSK5, ELAVL4, THUMPD3, CPT1C, CARTPT, LETMD1, RTL8C, STRIP1, P2RY1, MACO1, CDH10, MKNK1, CADM3, SF1, SHISA4, PKD1L3, MSANTD2, ZC3H7A, SHKBP1, NDUFA5, CPNE1, CD47, RPL36, ZNF560, VASH2, ST6GAL1, TESMIN, ADCY8, MAP9, RSRC1, GNA14, FGD5, PLXDC2, PYGB, MYT1L, ELFN2, UQCC2, FSIP2, GALNT9, TPGS2, HNRNPAB, MAST1, MTFR1, FKBP9, OGFRL1, PCDH7, ZBED4, CNP, KITLG, MTHFR, MPPED2, TSPYL5, CRMP1, ECEL1, IDI1, ETV4, SST, PTPRN, ZNF704, GPR50, ATXN1, ADAMTS2, ZBED1, STX3, ZMIZ2, GPI, PLXNA1, COX6B1, TUBB2A, CALCOCO2, MAP7D1, ARPC4, DBN1, RNF5, RCAN2, CCDC167, NPPB, DNAH10, RUNX1T1, KCNH3, YIPF3, XRCC1, GLUL, HS6ST3, SLC18A3, CEP350, BAIAP3, EIF2AK2, EID1, TSPEAR, PCDHA11, ENAH, LMO1, SCG5, VPS13D, SYCE1, BEND5, ASIC1, MDK, C14orf132, NCAM2, SHISAL1, CBLN1, CTBP1, NRG1, WIPI1, EEIG2, PTPRD, MASP2, CANX, UBE3A, ABLIM2, CCNA1, RASGRP1, NSG2, SALL1, NTRK2, ANKRD50, TMEM132A, RNF144A, BOD1L1, ATXN7L2, RECQL4, LHX6, ANKRD11, TSR1, EFS, BCR, SREBF2, PRDX4, CYLD, BEX1, TRAP1, RND3, MAGEA6, SPRED1, ATP1B2, GTPBP3, RPL14, DHRS4, JPH3, STEAP3, SHC4, COL20A1, OPCML, PAPPA, NPTN, PRDM6, ACP2, TAPBP, PIK3R1, CDH4, TRPM8, MVD, LDLR, MFSD6, C1QTNF6, MT-CO1, OLFM2, GNAL, TIMP1, GYPC, YWHAQ, MTHFSD, SYT4, CADPS, SEPTIN3, GNAS, WSCD1, GPR83, TNC, IRX1, CRACR2B, STX2, PTPN13, LZTS1, MT-CO3, TMSB15A, WIZ, MAGI1, SYTL2, WNT7A, ECD, UNC5A, ANKEF1, HCN1, KHDRBS2, DIP2B, SBK1, TXNRD1, LRATD2, CLCN6, CDKN1A, CALM1, ADAMTS5, ASS1, KIF26B, EXO5, DHCR24, RAPGEF4, KLHL35, EPHA10, FOXO3, PCNX4, CREBZF, PPP1R1A, VGF, FTH1, XPO6, CEP126, HSD17B7, SCN9A, MSMO1, ETFB, UROD, INSR, CD74, CSRNP3, CLSTN3, RAP1GDS1, UNC13A, RPSA, TMEM233, SIX3, DDN, FLNC, CDH1, MYH15, ZNF605, BRD3, RAPGEF2, BRD4, MYO15B, SOX15, NAT16, MED13L, ADSS1, SGIP1, ADGRL1, DYNC1H1, PIEZO2, FHL1, ATP6V1A, ITPRIPL2, PRCC, SH2D5, BTNL9, USP54, CCDC152, JUP, HSD11B1L, JPT1, ARID1A, THY1, FSCN1, CHURC1, ASTN2, LRPPRC, C11orf87, MYG1, HCN3, PCDHB13, SINHCAF, H2AZ1, LRRC4C, EPDR1, TBX1, COP1, GRAMD1B, KAT5, RHPN2, COG2, BEST3, C1QL4, CD24, ASH1L, HIPK3, RGS3, ZNF585B, HS6ST1, MYO1B, XIAP, NETO2, TRIQK, COL6A2, MTPN, ZNF667, ZC3HAV1, TRAF1, RHOBTB3, SNRPA, FYN, CALB1, GRB2, SHB, PLIN2, MYCBP2, ANO6, RAB6B, NFASC, C9orf40, GPRASP1, FRAS1, SVEP1, CABYR, SHANK3, SCRT2, IGF2BP2, MFAP4, NME3, SHISA6, EFR3B, FOXK2, ATP8A1, ANK2, DUSP6, SATB1, TSTD3P, SH3KBP1, MORN4, PCDH11X, NMNAT2, TUBB, SPOPL, RTN3, CRK, PANK1, PTGER3, KLF3, MSI1, TWF1, DLL3, B3GALNT1, GLRA3, ST8SIA1, PSD, DUOX2, POLE3, GUK1, RPS4X, CCND2, IGF2R, FKBP10, INSIG2, MEX3D, EIF2AK4, ENTREP3, NAP1L5, LRP1, SIRPA, RASGRP2, NAALAD2, CEP85L, UTS2, ZNF354C, CS, S100A6, YBX1, EFNB2, PCSK1, NSMF, BMPR2, RNF122, CACNA1E, SRSF2, URB1, PLPPR3, PCBD1, PDZD4, AOC3, S100PBP, OPN3, DIRAS1, LIX1, SMARCB1, GNG2, ATP2A2, ZBTB4, CALHM5, SKAP2, H2BC5
